Paper: PMC6838423
Source: Rummagene, which extracts columns of genes from supplementary tables. Genes are given as human symbols even where the study used another organism, and not in the table's order.

Column: mmc1.xlsx-Sheet1-Q-PCR_primers_used_in_this_study
Caption: analyse the relative mRNA expression levels of genes. The RT-PCR primers are listed in **Supplementary Table 1**  Supplementary Table 1Q-PCR primers used in this study
Genes (6): MYC AMOTL2 MMP2 CCN2 CCND1 CCN1
